Gene lists read by software from the paper's tables and supplementary files (Rummagene). Names were converted to human gene symbols, whatever the organism studied; row order is not kept.

Genes (7): GOLGA2 AKT1 CD9 MAP2K1 CD63 TSG101 MAP2K2
Column: crc-23-0316-s04.xlsx-Sheet1-Target_Protein

Paper: PMC10802141
